Source: Rummagene, which extracts columns of genes from supplementary tables. Genes are given as human symbols even where the study used another organism, and not in the table's order.

Genes (8): ABCA8 ADAMTS1 COL12A1 FN1 IGFBP3 LIFR LMNA MAMDC2
Column: jcm-11-01947.nxml--Genes_Shortlisted_Based_on_Survival_Analysis
Caption: the three molecular subtype cohorts. The final list of shortlisted genes is tabulated in **Table 3**  A list of shortlisted genes, where their expression is significantly associated with survival outcomes of breast cancer patients of IDC and subtype cohorts from METABRIC and TCGA datasetsHR-Positive(n = 10)ABCA8CAPN6COL12A1DAB2FBN1FN1LIFRMFAP5PROS1SULF1

Genes (5): ABCA8 FBLN5 MAMDC2 SULF1 THBS1
Column: jcm-11-01947.nxml--Unnamed_1

Genes (9): CAPN6 COL12A1 DAPK1 FBN1 FN1 FSTL1 LMNA MFAP5 THBS1
Column: jcm-11-01947.nxml--Unnamed_4

Genes (10): ABCA8 CAPN6 COL12A1 DAB2 FBN1 FN1 LIFR MFAP5 PROS1 SULF1
Column: jcm-11-01947.nxml--Unnamed_5

Paper: PMC8999906
